Paper: PMC12888714
Source: Rummagene, which extracts columns of genes from supplementary tables. Genes are given as human symbols even where the study used another organism, and not in the table's order.

Column: 12864_2026_Article_12525.nxml-Table_2-GSOR-gene
Genes (26): ABCA10 ABCA9 APOA1 DNAH10 ENAM ETS2 GBP5 GPAT4 HAP1 IVNS1ABP KCNJ15 KCNJ2 KYAT3 LRRC74B LRRC8B LRRC8C NREP P2RX4 PICALM SH3BP5 SLC17A9 SLC34A2 SLC39A8 SLC50A1 STAT3 TVP23B

Column: 12864_2026_12525_MOESM3_ESM.xlsx-gene_list_enrichment-Unnamed_4; 12864_2026_12525_MOESM3_ESM.xlsx-gene_list_enrichment-Unnamed_5
Genes (31): ABCA10 ABCA9 DHX58 DNAH10 ENAM ETS2 GBA1 GHDC GPAT4 HAP1 IVNS1ABP KCNJ15 KCNJ2 KYAT3 LRRC74B LRRC8B LRRC8C MTNAP1 NKIRAS2 NREP P2RX4 PICALM RAB5C SH3BP5 SLC17A9 SLC34A2 SLC39A8 SLC50A1 STAT3 STAT5B THBS3
